Paper: PMC11269939
Source: Rummagene, which extracts columns of genes from supplementary tables. Genes are given as human symbols even where the study used another organism, and not in the table's order.

Column: mmc4.xlsx-UP3-peptide
Genes (18): CHMP1B, CHMP2A, CHMP3, CHMP4A, CHMP4B, CHMP4C, CHMP5, LRSAM1, PDCD6IP, SNF8, TSG101, VPS25, VPS28, VPS36, VPS37D, VPS4A, VPS4B, VTA1
